Gene lists read by software from the paper's tables and supplementary files (Rummagene). Names were converted to human gene symbols, whatever the organism studied; row order is not kept.

Genes (20): ADAMTS13 CCL17 CCL18 CCL19 CCL22 CD14 CXCL1 CXCL5 EGF FGF2 GDF15 HGF IGFBP3 IGFBP6 IL10 IL18 IL6 IL7 MIF MMP10
Column: mmc2.pdf-0-Marker_Acronym

Genes (14): CD274 CDKN2A MMP3 MMP7 MMP8 MMP9 MPO PDCD1LG2 SOST TCEAL1 TIMP1 TIMP4 TNF TNFSF10
Column: mmc2.pdf-1-MMP-2

Paper: PMC11907475
